Paper: PMC9842653
Source: Rummagene, which extracts columns of genes from supplementary tables. Genes are given as human symbols even where the study used another organism, and not in the table's order.

Column: 41598_2023_Article_27994.nxml--Genetic_analysis_in_retinitis_pigmentosa
Caption: We included 68 eyes of 68 RP patients (32 males; mean age 42 ± **1**)  Genetic analysis in retinitis pigmentosaGeneABCA4USH2APROM1CYP4V2NR2E3PDE6ARP1L1RPGRCNGA1CNGB1FSCN2BBS1RLBP1MYO7ACEPB90EYEEYS
Genes (15): ABCA4 BBS1 CNGA1 CNGB1 CYP4V2 EYS FSCN2 MYO7A NR2E3 PDE6A PROM1 RLBP1 RP1L1 RPGR USH2A
